Paper: PMC11889175
Source: Rummagene, which extracts columns of genes from supplementary tables. Genes are given as human symbols even where the study used another organism, and not in the table's order.

Column: 41467_2025_57375_MOESM1_ESM.pdf-5-Simulation
Genes (16): RPS5, RPS20, RPS26, RPS25, RPS16, RPS13, RPS27, RPS15, RPS23, PSMD1, RPS28, RPS18, RPS19, RPS21, RPS24, RPS17
